Paper: PMC6747236
Source: Rummagene, which extracts columns of genes from supplementary tables. Genes are given as human symbols even where the study used another organism, and not in the table's order.

Column: ijms-20-04276.nxml--Name
Caption: octamer transcription factor 1 (Oct1), and nuclear respiratory factor 1 (NRF1) (references listed in **Table 1**)  Host factors that promote or repress HBV cccDNA activityHNF1HNF3/FoxAHNF4C/EBPRXRα/PPARαFXRNF1SP1AP-1TBPCREBOct1NRF1CRTC1CBPp300PCAF/GCN5LSD1Set1ANF-κBPROX1STAT1/2EZH2YY1SIRT1SIRT3PRMT1PRMT5HDAC1SETDB1Smc5/6ZHX2DDX3APOBEC3AAPOBEC3B
Genes (25): EP300 HDAC1 PRMT5 SETD1A PRMT1 PROX1 YY1 NF1 HNF1A ZHX2 SIRT1 CRTC1 NR1H4 EZH2 HNF4A KDM1A APOBEC3A TBP SETDB1 APOBEC3B SIRT3 DDX3X CREB1 SP1 NRF1
